Paper: PMC9536645 (part 15 of 15)
Gene lists read by software from the paper's tables and supplementary files (Rummagene). Names were converted to human gene symbols, whatever the organism studied; row order is not kept.

Column: ppat.1010867.s011.xlsx-S1_File_sheet_X-HUGO_ID
Genes (1499): A2M, ABCC2, ABCF1, ABLIM1, ABR, ABT1, ABTB1, ACAD8, ACADVL, ACP2, ACSF2, ACSL1, ACSS1, ACTB, ACTL6A, ACTR1B, ACTR5, ACVR1, ADAM15, ADAMTS2, ADAMTS9, ADCY6, ADNP2, ADORA2A, ADRA2A, AEBP2, AFF4, AFG3L2, AFMID, AGAP3, AGO1, AHNAK, AIM2, AJUBA, AKAP1, AKAP11, AKAP13, ALAS1, ALDH3A1, ALOX5AP, ALPK1, ALPL, AMBRA1, AMFR, AMOTL1, ANGEL1, ANGPTL2, ANKDD1A, ANKRD10, ANKRD11, ANKRD22, ANKRD29, ANKRD54, ANKZF1, ANXA3, ANXA6, AP1S2, AP4M1, APBB1IP, APBB3, APC, APOL6, AQP1, AQP9, ARAP3, ARC, ARFRP1, ARG2, ARHGAP10, ARHGAP29, ARHGAP32, ARHGAP4, ARHGAP44, ARHGAP9, ARHGDIB, ARHGEF1, ARHGEF10L, ARHGEF15, ARHGEF25, ARHGEF5, ARHGEF7, ARL13B, ARL5B, ARL6IP4, ARMC5, ARMC6, ARMCX4, ARPC1B, ARRB1, ARRB2, ARRDC2, ASAP2, ASB1, ASB6, ASB8, ASL, ASXL1, ATAD3A, ATF4, ATF6B, ATG16L1, ATG4B, ATG9A, ATOSB, ATP10A, ATP1A1, ATP6V0A1, ATP6V0A2, ATP6V0C, ATP7B, ATP8B2, ATRX, ATXN7L3, AXIN2, B3GALNT2, B4GALT2, B4GALT3, BAALC, BAG3, BAIAP2, BAIAP2L1, BANP, BAP1, BASP1, BBS4, BCAT2, BCL2L1, BCL2L14, BCL3, BCOR, BCR, BEND7, BEST1, BHLHE40, BIN1, BIN2, BLCAP, BPI, BRD3, BRD9, BSDC1, BTN2A2, BUD13, C1D, C1QB, C1QC, C2CD2, C3AR1, C5AR1, C6, CA1, CA12, CAB39L, CACNA1A, CACNA1C, CACNA1E, CALHM2, CALML4, CALR, CAMK1, CAMP, CAMTA2, CANT1, CAPRIN2, CAPZA1, CASP7, CBFA2T2, CBX4, CBX7, CBY1, CC2D1B, CCAR1, CCDC124, CCDC137, CCDC22, CCDC38, CCDC57, CCDC60, CCDC71L, CCDC85C, CCDC86, CCDC88C, CCDC9, CCL11, CCL19, CCL2, CCL7, CCM2, CD320, CD37, CD38, CD48, CD53, CD69, CD74, CD82, CD8A, CDA, CDC14A, CDC37, CDH2, CDHR5, CDK10, CDK4, CDKN2AIP, CENPT, CEP250, CEP68, CEP85L, CERS5, CERS6, CETN1, CFL1, CFLAR, CGRRF1, CHD4, CHFR, CHI3L1, CHIT1, CHL1, CHMP1A, CHMP6, CHRAC1, CIRBP, CIRSR, CISD2, CKLF, CLCN6, CLCN7, CLDN2, CLDN5, CLEC12A, CLEC12B, CLEC1A, CLEC3B, CLEC4A, CLEC4D, CLEC4E, CLEC7A, CLIC3, CLIP4, CLN3, CLPP, CNST, CNTROB, COG1, COG4, COG7, COL12A1, COL16A1, COL4A1, COL9A2, CPA5, CPLX2, CPSF7, CR1, CREB3L2, CREBZF, CRELD2, CRIP1, CRY2, CRYAB, CSF3R, CSNK1D, CSPG4, CSRNP1, CST7, CSTB, CTCF, CTDP1, CTDSP2, CTDSPL2, CTF1, CTPS1, CTR9, CTSC, CTSE, CTSS, CUL9, CWF19L2, CXCL10, CXCL16, CXCL17, CYB5D1, CYBB, CYP19A1, CYP1A1, CYP4F3, CYP51A1, CYP7B1, CYSTM1, CYTIP, DAAM1, DAAM2, DAB2IP, DACT1, DAPP1, DAZAP2, DBNDD1, DCAF13, DCAF15, DCAF5, DCHS1, DCPS, DCUN1D2, DCUN1D3, DDB1, DDB2, DDHD2, DDX23, DDX47, DDX5, DDX55, DDX56, DDX60, DEAF1, DENND2A, DENND3, DENND4C, DENND6A, DEXI, DGKE, DGUOK, DHDDS, DHRS9, DHX29, DHX32, DHX9, DIDO1, DISP1, DKK3, DLG4, DLL1, DMBT1, DNAAF1, DNAAF3, DNAJB4, DNAJC11, DNAJC17, DNAJC18, DNAJC7, DNMT1, DOCK1, DOCK6, DOCK9, DOK2, DOK3, DOK4, DPH1, DPP7, DSTYK, DTX2, DTX3, DTX4, DUSP1, DUSP10, DUSP7, DVL1, DYNLRB1, DYRK2, DYRK3, E4F1, ECSIT, EDC3, EDC4, EDNRA, EED, EEF2, EFHC1, EGR1, EGR2, EHD4, EHMT1, EIF1B, EIF2AK2, EIF2AK4, EIF2B4, EIF2B5, EIF3A, EIF3B, EIF3D, EIF3G, EIF4E2, EIF4G1, ELAC2, ELK3, ELP2, EMB, EMC9, EMP1, EMP2, ENC1, ENDOD1, ENG, ENGASE, ENKD1, ENTPD6, EP400, EPAS1, EPC1, EPHA4, EPHB4, EPSTI1, ESF1, EVI5, EXOC2, EXOSC7, EXOSC8, EZR, F2RL3, F5, FAHD2A, FAM131A, FAM135A, FAM13A, FAM13B, FAM168B, FAM174B, FAM199X, FAM20B, FAM20C, FAM219B, FAM32A, FAM53B, FAM8A1, FAR2, FARSA, FASTK, FASTKD2, FASTKD4, FBXO31, FBXW5, FCER1G, FCN1, FCRLA, FEM1C, FES, FFAR2, FGF1, FGFR1, FGL2, FGR, FHIP1B, FHIP2B, FHL3, FIBP, FLAD1, FLNC, FLOT1, FLYWCH1, FLYWCH2, FOS, FOXJ2, FOXK2, FPR1, FRA10AC1, FREM2, FTH1, FUT1, FZD4, GABARAP, GADD45A, GADD45B, GADD45G, GAK, GALNT15, GALNT18, GALT, GAPT, GAPVD1, GAS6, GATA2, GBA2, GBP5, GCA, GCFC2, GCH1, GCHFR, GCNT3, GDE1, GDPD5, GET4, GFER, GGA1, GGA3, GIMAP4, GIMAP6, GIMAP7, GINS4, GJC1, GKN2, GLDN, GLRX, GLT8D1, GMDS, GMFG, GMPPA, GMPR, GNA12, GNB5, GNG11, GNG2, GNL3, GOLGA3, GPATCH2, GPATCH3, GPD1L, GPM6B, GPN2, GPN3, GPR141, GPR146, GPR65, GPRC5B, GPSM3, GPX2, GRPEL2, GSK3A, GSS, GTF2B, GTPBP2, GUCD1, GUK1, HABP4, HACL2, HAMP, HARS2, HBP1, HCAR1, HCFC1R1, HCK, HCLS1, HCST, HDAC3, HECTD1, HECTD4, HELZ2, HERC2, HERC6, HESX1, HEXA, HIF3A, HINFP, HIRA, HIRIP3, HMGCL, HMGN3, HMGXB3, HMOX1, HOOK2, HPGDS, HPS4, HS1BP3, HS3ST3A1, HSDL1, HSH2D, HSPA12B, HSPA2, HSPA8, HSPB6, HTATSF1, ICAM2, ICAM4, ID2, ID3, IDH2, IER2, IFFO1, IFI30, IFI44, IFI44L, IFIH1, IFIT2, IFT43, IGSF6, IKBKG, IL15, IL17C, IL18RAP, IL1A, IL1RN, IL27, IL27RA, ILK, ILKAP, IMP4, ING2, ING5, INPP5A, INPP5B, INPP5K, INTS1, IPPK, IQGAP1, IRAK3, IRF2, IRF7, IRF9, ISG15, ISG20L2, ISYNA1, ITGB3, ITM2A, ITPA, ITPKB, ITPR1, ITPRIP, ITSN1, JAG1, JAK3, JAM3, JUN, JUNB, JUND, KANK2, KANK3, KAT5, KATNB1, KAZN, KCNAB2, KCNH7, KCNJ2, KCNJ8, KCNK3, KCNK5, KCTD10, KCTD11, KCTD15, KCTD2, KCTD20, KCTD3, KDM1A, KDM4C, KHDRBS3, KIAA0513, KIAA0930, KIAA1671, KIF3B, KLHDC3, KLHDC4, KLHL24, KLHL3, KLHL33, KLHL42, KRI1, LAGE3, LAMA2, LAS1L, LAT, LBH, LCN10, LCN2, LCN6, LCP1, LCP2, LDB1, LDLRAD4, LDLRAP1, LENG1, LETM1, LIN37, LITAF, LMAN2L, LMBR1L, LMNA, LMNB1, LMO2, LONP1, LPAR6, LPCAT4, LRFN1, LRIG1, LRR1, LRRC1, LRRC32, LRRC47, LRRC57, LRRK2, LRSAM1, LSM4, LSM7, LST1, LTBP3, LTF, LUC7L3, LUZP1, LY6E, LY6G5C, LY86, LY96, LYN, LYRM1, LZTR1, MADD, MAF1, MAFG, MAFK, MAML1, MAP2K6, MAP3K13, MAP3K6, MAP4, MAP4K5, MAPKBP1, MARCKS, MAST2, MAST3, MAT2A, MATCAP1, MBD2, MBIP, MBTD1, MCAM, MCCC2, MCF2L, MCM7, MCTP2, MDC1, ME3, MECP2, MEDAG, MEIS1, METTL14, METTL22, METTL23, METTL3, MFGE8, MFHAS1, MFNG, MFSD11, MGAM, MGLL, MGRN1, MICAL1, MICAL3, MICALL2, MIER1, MIF4GD, MILR1, MLH1, MLH3, MLLT10, MLXIP, MMAB, MMP24, MMP25, MMP8, MNAT1, MOAP1, MOB3C, MON2, MPHOSPH10, MPHOSPH8, MPRIP, MPST, MPV17, MROH8, MRPL11, MRPL37, MRPL4, MRPL55, MRS2, MS4A7, MSANTD4, MSC, MSMO1, MTCH1, MTHFR, MTIF3, MTX1, MUL1, MXD1, MXI1, MYC, MYCBP2, MYCT1, MYO1D, MYO1G, MYO9B, MYOM2, NAA35, NAB2, NADSYN1, NAMPT, NAP1L4, NAPA, NASP, NAT9, NBN, NCALD, NCAPH2, NCF4, NCKIPSD, NCSTN, NDNF, NDRG1, NDRG2, NDST1, NDUFA11, NDUFAF5, NDUFS2, NDUFS6, NEBL, NEIL2, NELFA, NELFB, NELFE, NES, NF2, NFATC2, NFATC3, NFATC4, NFKBID, NFKBIL1, NFRKB, NFX1, NIPAL3, NLE1, NME1, NME3, NMI, NMRAL1, NOAZFP, NOD1, NOL8, NOP10, NOP16, NOTCH2, NPR2, NPRL2, NR1D2, NR2C2, NR4A1, NT5DC2, NTNG2, NUDCD3, NUMA1, NUP188, NUPR1, OAF, OAS2, OAS3, OASL, OAZ2, OLIG1, OLR1, ORAI1, ORAI2, ORC2, OSBPL10, OSBPL5, OSGEP, OTUD3, OTUD7B, OTX1, OXCT1, OXR1, P2RY13, P2RY14, PACSIN3, PADI2, PAIP1, PAK1, PALD1, PALM, PAMR1, PANK4, PARP2, PARP3, PARP9, PATL1, PAWR, PCBP4, PCDH12, PCGF3, PCGF5, PCID2, PDCD11, PDE4B, PDE4DIP, PDE8B, PDE9A, PDGFRL, PDK4, PDLIM2, PDRG1, PDXK, PELI1, PER1, PER3, PEX26, PEX5, PFKL, PFN1, PGF, PGLYRP1, PHC2, PHF13, PHLDA3, PHLDB1, PHLPP1, PHLPP2, PHRF1, PI4K2B, PIAS2, PIAS3, PIEZO1, PIGR, PIH1D1, PIK3AP1, PIK3IP1, PIK3R4, PIM2, PIN4, PITPNB, PJA1, PKIA, PKLR, PKN1, PLA2G15, PLAC8, PLAGL1, PLBD1, PLCD1, PLCE1, PLCG1, PLEK, PLEKHG3, PLEKHJ1, PLEKHM1, PLEKHM2, PLEKHO1, PLK2, PLLP, PLXNA2, PLXNB1, PML, PMM2, PNPT1, PODXL, POFUT2, POLE, POLR1E, POLR2G, POLR2K, POLR3C, POMT2, POPDC3, POU2AF1, POU6F1, PPARA, PPFIBP2, PPIG, PPM1F, PPM1M, PPP1R13B, PPP1R16B, PPP1R3C, PPP2R5B, PPP2R5D, PPP3R1, PPP6R2, PPTC7, PRDM15, PRG2, PRICKLE2, PRKAB1, PRKAG2, PRKCZ, PRKX, PRMT1, PRPF39, PRR14L, PRR3, PRRG1, PRSS16, PSEN1, PSENEN, PSMA4, PSMB1, PSMC1, PSMC3, PSMD2, PSMD4, PSME3, PSTPIP2, PTBP2, PTCD3, PTDSS2, PTGIS, PTK2B, PTK7, PTPN13, PTRH1, PUF60, PUS1, PWP2, PWWP2A, PXDN, PXN, PYCR2, PYGO2, QSOX1, R3HCC1, R3HDM4, RAB11B, RAB11FIP3, RAB15, RAB34, RAB4A, RAB8A, RAB8B, RABGAP1L, RABGGTA, RABL6, RAC2, RAI2, RALBP1, RALGDS, RANBP10, RANBP3, RAPGEF1, RAPGEF3, RASA3, RASD2, RASIP1, RASL11A, RASL12, RASSF1, RBFA, RBM10, RBM19, RBM33, RBM5, RBM6, RBP4, RCAN1, RCC2, RCN2, RCOR1, RECK, RENBP, REPS2, REST, REV3L, RFC1, RFT1, RFX1, RFXANK, RGS12, RGS18, RGS4, RHBDD2, RHBDF1, RHOC, RHOH, RIC8B, RIGI, RIOK2, RMDN1, RMND5B, RND1, RND3, RNF123, RNF144A, RNF167, RNF168, RNF185, RNF19B, RNF216, RNF31, RNF40, RNMT, ROBO3, ROBO4, RP2, RPAP2, RPH3A, RPIA, RPL13, RPL18, RPL3, RPL36AL, RPL7L1, RPL8, RPLP0, RPRD1A, RPS19BP1, RPS28, RPS3A, RPS5, RPS6KA2, RPS6KB2, RRAD, RRP7A, RSAD1, RSAD2, RSF1, RTKN2, RTN3, RTP4, RUFY3, RXRB, S100A11, S100A13, S100A8, S100A9, S100PBP, S1PR2, SAFB, SAMD9L, SAMSN1, SBNO1, SCAMP4, SCP2D1, SDHAF1, SEC23IP, SEC31B, SELL, SEMA3B, SEMA3F, SEMA6B, SEMA6D, SEPHS1, SERGEF, SERTAD1, SERTAD3, SESN2, SEZ6L2, SF3A2, SF3B4, SF3B5, SFN, SFRP4, SFTPC, SGCA, SGK1, SGMS1, SGSH, SGSM2, SGSM3, SGTA, SH3BGRL3, SH3BP5, SH3PXD2B, SH3RF1, SH3TC1, SIAH2, SIDT2, SIN3B, SIRAL1, SIRAL2, SIRT1, SIVA1, SKIC2, SLAMF7, SLC15A3, SLC22A23, SLC25A23, SLC25A29, SLC25A36, SLC25A4, SLC25A44, SLC26A6, SLC26A8, SLC30A4, SLC35A3, SLC35B2, SLC35F2, SLC35G2, SLC38A5, SLC39A3, SLC39A8, SLC41A3, SLC43A1, SLC4A1AP, SLC5A7, SLC6A4, SLC6A8, SLC9A1, SLC9A8, SLC9B2, SLK, SLPI, SLX9, SMAD1, SMAD7, SMAP2, SMARCB1, SMC3, SMG5, SMG6, SMIM3, SMPD4, SMTN, SNAI1, SNAPC2, SNED1, SNRNP35, SNX11, SNX21, SNX25, SOCS7, SON, SOS1, SOWAHC, SP110, SP140, SPARCL1, SPATA16, SPECC1, SPG7, SPHK1, SPI1, SPRED1, SPRYD3, SPRYD7, SPSB3, SPTLC2, SRBD1, SRGN, SRL, SRSF10, SSBP4, SSH1, SSH2, SSNA1, ST3GAL3, ST6GAL2, ST6GALNAC4, STAP1, STAP2, STARD10, STARD3, STARD5, STAT1, STAT4, STC1, STK16, STK24, STK40, STON2, STRIP1, STRN4, STUB1, STX11, STXBP6, SULT1B1, SUPT6H, SURF1, SURF6, SVIP, SYAP1, SYN1, SYNE1, SYT11, TANC1, TAOK3, TBC1D16, TBC1D17, TBC1D2, TBC1D2B, TBC1D9, TBCD, TBP, TBX2, TBX4, TCERG1, TCF21, TCF25, TCF7L1, TDRD7, TEAD3, TECPR1, TEF, TET2, TEX264, TFEC, TFIP11, TGFBR1, TGFBR2, THAP7, THBS3, THEM4, THOC6, THRB, TIMM10B, TIMM44, TIMP3, TJAP1, TLE4, TLR1, TLR7, TMBIM1, TMEM125, TMEM141, TMEM154, TMEM160, TMEM176B, TMEM208, TMEM243, TMEM255B, TMEM39B, TMEM50A, TMEM51, TMEM71, TMEM88, TMOD1, TMPRSS2, TNF, TNFAIP6, TNFRSF14, TNFRSF25, TNFSF10, TNFSF13B, TNFSF14, TNFSF8, TNIK, TNIP2, TNIP3, TNNC1, TNS1, TNXB, TOE1, TOM1L2, TOMM34, TOP2A, TOP3A, TOR1B, TPCN1, TPD52L2, TPM4, TPP1, TPST1, TRABD, TRAF2, TRAF5, TRAK1, TRAK2, TREM1, TREML4, TRIM11, TRIM21, TRIM22, TRIM38, TRIP10, TRIP11, TRIT1, TRMT11, TRMT44, TRMT61A, TRMU, TRNAU1AP, TRPA1, TRPC6, TRRAP, TRUB2, TSC1, TSEN54, TSFM, TSPAN18, TSR1, TSSC4, TTC14, TTC33, TTC7A, TTF1, TTL, TUBA1A, TUBA1C, TUBA4A, TUBGCP2, TUBGCP3, TUBGCP6, TWF2, TXNDC11, TYROBP, TYW2, UBC, UBE2G2, UBE2J2, UBE2L6, UBE2O, UBIAD1, UBL4A, UBXN1, UCK1, UCP2, UGGT2, ULK3, UNC13B, UNC45A, UNC5B, UPK3B, UQCRC1, URB1, URGCP, UROD, USB1, USP15, USP19, USP20, USP30, USP31, USP36, USP40, USP48, USP9Y, UTP6, VAPB, VASP, VKORC1L1, VOPP1, VPS11, VPS13D, VPS16, VPS18, VPS39, VPS54, VPS8, VSIG10, VSIG10L, VSIG2, VSTM4, VWA7, VWF, WAS, WDR13, WDR37, WDR5, WDR74, WDR75, WDR91, WHR1, WIPF1, WIPI1, WNT7B, WRAP73, XAB2, XAF1, XPC, XRCC6, XRN1, XYLT1, YIPF1, YJU2B, YPEL3, YWHAE, YWHAZ, ZBP1, ZBTB10, ZBTB24, ZBTB34, ZBTB44, ZBTB46, ZBTB47, ZBTB5, ZC3H6, ZC3H7A, ZC3HAV1, ZC3HC1, ZCCHC14, ZCCHC24, ZCCHC7, ZCCHC9, ZDHHC14, ZDHHC19, ZDHHC7, ZFAND2B, ZFTRAF1, ZFYVE19, ZFYVE27, ZGPAT, ZHX3, ZKSCAN5, ZMYM2, ZMYM6, ZMYND19, ZMYND8, ZNF25, ZNF263, ZNF282, ZNF318, ZNF394, ZNF395, ZNF407, ZNF451, ZNF513, ZNF583, ZNF593, ZNF622, ZNF687, ZNF76, ZRSR2, ZSCAN18, ZSCAN29, ZSWIM7, ZSWIM8, ZZEF1
